Paper: PMC12449741
Source: Rummagene, which extracts columns of genes from supplementary tables. Genes are given as human symbols even where the study used another organism, and not in the table's order.

Column: cureus-0017-00000090646.nxml-Table_1-Gene
Genes (8): FBXL3, RBM26, POU4F1, KLF5, KCTD12, DACH1, EDNRB, DIS3
